Paper: PMC11181298
Gene lists read by software from the paper's tables and supplementary files (Rummagene). Names were converted to human gene symbols, whatever the organism studied; row order is not kept.

Column: NIHMS1995917-supplement-Supplementary_Table_1.xlsx-Table_S2-Nearest_Ensembl; NIHMS1995917-supplement-Supplementary_Table_1.xlsx-Table_S2-Gene_Name
Genes (63): TIAM2, CMYA5, TRADD, GPR68, TEX29, FBXL14, DNAH3, GRAMD4, OXT, CLDN5, SLC29A3, F2RL1, HOOK1, NWD1, AARD, FCRL6, EXTL3, HDAC9, SPHK2, ATOSA, PDK2, UNC119B, PPT2, DST, ARID1B, APOB, ADIRF, DIP2A, FOSL2, MCF2L, IL2RA, KCNAB3, SLC52A3, SUSD2, ETV4, FAM219A, RAB17, LRCOL1, HOXA4, BMPR1B, HOXB7, SBK2, TBATA, MSLN, ACSM3, LOXL3, MEIS1, HOXA3, HOXA5, MAP7, PRR5, PRR15L, SLAMF1, HRH1, ADCY9, FBXO39, DDR1, CD79B, PRR5L, TM4SF1, TFAP4, EFCC1, LY6G6D

Column: NIHMS1995917-supplement-Supplementary_Table_1.xlsx-Table_S3_MFG-Nearest_Ensembl; NIHMS1995917-supplement-Supplementary_Table_1.xlsx-Table_S3_MFG-Gene_Name
Genes (23): FIGNL1, SNAPC2, HOXB7, MED1, CYP1A1, LRRD1, TINAGL1, SUCLA2, STPG2, GNG8, TRHR, KCNN3, SLC29A3, KCTD11, PER3, PEX10, MYBPC2, TMEM72, CAPN8, RGS20, HOXA5, DLG2, NRP2

Column: NIHMS1995917-supplement-Supplementary_Table_1.xlsx-Table_S3_STG-Nearest_Ensembl
Genes (50): GLB1L, UTS2, MTRR, NRP2, PTPN1, H3C6, TMEM72, CYP1A1, GPR146, KSR2, TRIM14, TRAK1, FAM89A, MAEL, NOS1AP, ZSCAN23, CDKL4, HCAR1, FAT1, DNAH1, GAL3ST1, CYP2W1, NPPA, SNAPC2, LRRC4C, ZNF718, CNTROB, KIF18B, HOXA5, PF4, GLIPR1L2, TRIOBP, SPNS2, KCNAB3, ERICH1, TRIM10, MBL2, C19orf47, ACSF3, FAM53A, MPIG6B, LGALS8, HAPLN1, LIN54, PLD6, DNAJB13, NHSL1, SPG7, FILIP1, PRDM9

Column: NIHMS1995917-supplement-Supplementary_Table_1.xlsx-Table_S3_STG-Gene_Name
Genes (49): HOXA5, ACSF3, FAT1, SPNS2, SNAPC2, NOS1AP, MAEL, UTS2, TRIOBP, LIN54, MTRR, CNTROB, ZSCAN23, NRP2, TRIM10, LGALS8, KSR2, GAL3ST1, CYP1A1, CYP2W1, TRIM14, PRDM9, NHSL1, GPR146, FAM53A, DNAJB13, SPG7, KIF18B, PF4, PLD6, MPIG6B, MBL2, C19orf47, GLIPR1L2, KCNAB3, H3C6, LRRC4C, NPPA, PTPN1, TRAK1, FILIP1, GLB1L, CDKL4, HCAR1, ERICH1, HAPLN1, DNAH1, TMEM72, ZNF718

Column: NIHMS1995917-supplement-Supplementary_Table_1.xlsx-Table_S3_SVZ-Nearest_Ensembl; NIHMS1995917-supplement-Supplementary_Table_1.xlsx-Table_S3_SVZ-Gene_Name
Genes (19): LRRC34, GPR12, DDB2, NOSTRIN, B4GALNT4, QRFP, RHOH, PTCHD4, CDKL4, TMEM72, IFITM5, FGF20, HLA-DPA1, DUSP22, KRTAP12-3, BMPR1B, MEIS1, CYP2E1, PLEKHG5
